Paper: PMC10070641
Source: Rummagene, which extracts columns of genes from supplementary tables. Genes are given as human symbols even where the study used another organism, and not in the table's order.

Column: 41398_2023_2407_MOESM4_ESM.xlsx-DMRcate_combat_Females_ASD-overlapping_genes
Caption: analysis between ASD and non-ASD siblings, we used the adjusted Beta-values and we identified **3**  Supplementary File 3
Genes (796): ITM2B, ATG14, PPCDC, KCNA3, ELAVL2, NCOA7, FAM174B, CEACAM21, ARHGAP25, KIF6, ADD2, CCDC106, SDK2, CLGN, GFRA1, PRPF40B, PRKAG2, SHANK1, COMMD2, C1QBP, MYO5C, PLAGL1, MRPL33, NHSL1, MAD2L2, PIK3AP1, KLLN, FOS, ATF3, STX4, LAX1, BRIP1, MGRN1, SHC1, TOLLIP, KIAA0040, CHCHD2, PCNT, FCGRT, CDH5, GPC5, ALS2, WDR90, SORD, BRDT, VARS1, BIRC3, FBXL13, VGLL4, TBX21, LRRCC1, RIMKLB, CHD6, ZNF493, RBM24, SELENOK, SNX16, FAM120B, ALDH3A1, OSBPL8, MAPRE2, PPOX, NLK, IQCE, CDKN1A, SAPCD2, CEP170, RIPK3, GRB7, AIF1, KCNQ1, ELANE, FZR1, RPP30, NIBAN3, LPCAT1, FAM204A, CYBC1, TPRKB, FES, PKM, SOX4, CHPT1, LYPD8, NBAS, RAB38, LRRC7, ZNF44, NDFIP1, HIVEP3, TBC1D19, CD59, LCK, PARVG, NR4A1, PRKAR1B, ETV3, NCOR2, CD9, SIPA1L1, GJC1, SPACA6, LTF, IL12RB2, RTN1, UNC5D, RBPJ, SSB, DVL2, GDNF, GOPC, DRAM1, RHOF, BIN2, EMID1, CFAP221, QPCT, ADAMTS14, MTARC2, CYB5R2, COQ10B, PEX10, PCSK2, SH3TC1, PARP16, RPF2, OBI1, ZNF706, PIK3R3, PUM1, SEMA3C, BCAS4, AEBP2, PPP4R3A, EGR2, ZNF311, TRIM2, UPP1, HK2, MOV10, TBX1, RAB6B, THOC5, PGBD2, VCAN, UBXN1, ESCO1, ADGRG6, SLC49A4, GSTA4, TSPO, PIK3R1, UQCC4, NCOA5, HPCAL1, SLC23A1, WBP2, JADE2, ARHGAP27, ANAPC15, LPL, TNFAIP8, CD247, MICB, PLEKHG3, KAT5, CLPTM1, ROBO4, PRLR, ERICH1, CHST14, ATAD5, OTUB2, C19orf84, KPNA5, TGIF1, STAT1, SRSF1, LZTS1, APBA2, FAM13A, AGBL2, GCDH, TYROBP, MAEA, CDK6, ETF1, PCNP, SGIP1, DDIT4, ARPC1A, NRDC, METTL21A, RIPOR2, NR3C1, ZNF672, DUSP6, TDRD3, CBX5, IRAG1, ADORA2B, ZNF343, GPR180, PLA2G12A, CECR2, TAOK3, SMAP1, EIF3A, RAB37, SCYL3, HNRNPAB, ATP5F1A, ASXL1, LILRB4, MRPS22, COL16A1, NRM, DPP6, IDH3A, APC, PLSCR1, PPP1R18, CLU, MRPS30, AURKAIP1, IKZF4, THBS1, TINF2, LST1, VSTM2A, MINDY3, SLC16A14, TAGLN3, LONRF2, CD63, STAT4, GP9, DHDDS, CD55, ERGIC1, SPOCK2, CBLB, C2CD5, CDC25B, TREM1, CDV3, TUBB4A, OCIAD1, ASGR1, BAHD1, FAM222B, ZFP42, P2RY2, ZSCAN1, S1PR1, IFT56, STAM2, GATB, MAD1L1, IL17D, GPI, SENP7, PYGO1, TRIR, STK25, ZC3HAV1L, ZBTB22, CASP9, LCN8, LRRC43, OXT, CAPG, SNX6, RAB3IP, HSD17B4, SLC33A1, SHOC1, FOXG1, SLC35C1, GLTPD2, LSP1, GPR107, ARSB, HSPBP1, LYRM4, SUN2, SMIM14, CYBA, PDE4D, RSL24D1, MMP28, IRF8, TMEM14A, CDK2AP1, S100A8, BLM, RNH1, COQ10A, OGA, SNRNP27, IFFO1, FXYD3, PAIP2, STX1B, GADL1, LMAN2, STAT2, C10orf90, CTSZ, PIEZO2, GLMN, GRK2, PAK2, NEMF, RGS6, UBE2I, STX7, RAB1A, PHACTR2, PDE1B, WDR82, MLX, FBXW11, SPPL2A, RAD21L1, IL2RA, VWA8, ARID4A, PLXNB1, ZNF74, ECE1, PPM1L, ABI2, COMP, CGRRF1, RIPPLY3, RASA3, HPS4, G6PC3, RFX1, C11orf97, ITPKB, PAIP1, NUDC, TRPC3, GALC, SPECC1, UIMC1, LYPLA2, ZBTB47, ZNF607, HDAC4, LIMK1, BMF, NVL, EVA1C, F3, GNG4, YIPF1, MYLK2, PDE5A, ZNF518B, DCUN1D5, PTPN1, LIG1, EHMT2, CNOT3, ZNF14, CDK4, ZNF835, TMEM52B, PSMB6, CAB39L, GFI1, MAVS, CIART, MARCHF1, NYNRIN, RHBDF2, MEST, ARAP3, PRRC2A, TOMM40L, EIF4G2, BUB3, TMEM33, VOPP1, CMTM6, FGR, ETS2, CRTC3, ATP5F1E, AP3D1, PMEPA1, KDM6B, DSC3, UBE2U, LLGL1, PSMC4, NFAM1, RBM47, PAX1, TMBIM6, FCER2, COIL, CDCA7L, KCNA4, RSPH4A, FBP1, CEBPE, ARID5B, RBBP5, SLC6A15, TCAF1, SLC60A2, CCNG2, NABP1, PLEKHH2, CDKN1C, TRPC4AP, MAP3K11, SLC4A11, ASIC1, NECAP2, DNAH11, B9D1, IQSEC1, RGCC, BEND6, UBP1, GTF2A1, HLA-DPA1, C14orf93, PACSIN2, FAM107B, RIPOR1, PPM1F, GIPC2, PRICKLE1, TGFBI, FBXO22, TSSC4, ZNF790, NR4A2, FEZF1, WFIKKN2, TOR1AIP2, CDC14A, RALGAPB, WBP1L, PMM1, MATK, PXMP4, SLFN12, LY6G5C, TMEM41A, SBNO2, LDLRAD4, SPI1, CRLS1, ADGRG3, RCN2, SLFN12L, SLC10A7, SLC45A1, DYNLRB1, ADORA3, CDK17, UQCR10, PRDM10, GAS7, PEX14, ZC3H7B, PARP10, TNFSF4, ITGB1BP1, CCDC9B, COMMD8, TIMM21, SRGAP1, COL26A1, TENT4A, SLC12A7, BIK, CASKIN1, SP7, ZHX1, DAZAP2, MS4A3, BDP1, HECA, LBX2, VAPB, ARL6, SLC45A4, LHPP, ZNF540, BLCAP, IL10, RUNX3, GCA, SP5, HDAC7, UBASH3A, SST, IFFO2, SFR1, GPT2, DPM3, SHANK2, SLC25A45, GTF2B, ETFBKMT, VARS2, GCNT2, ZNF808, CLXN, GNLY, ARLN, TBCD, CBFA2T3, DCP1A, RELT, ZC3H12D, XPNPEP1, RGMA, PTTG1IP, SLC71A1, CAST, ITPA, HIC1, RNF144A, MSANTD4, ICAM2, CEP250, SRD5A3, H1-0, HNRNPF, ZNF784, LARS1, RFC5, CYP2J2, FAN1, ZNF444, TCF7L2, SYDE1, CDH8, TRIM26, PARVB, CDYL, RDH11, EYA1, SNAPC3, MPZL2, YTHDF1, PBX4, RPP40, DHX16, PPIB, UTP20, ATP10A, SIRPB2, TARS3, TRPM6, COQ2, CUTA, CAPS2, SSBP2, SORBS3, NIT2, RASSF5, ACSF3, JPT1, PPA2, PJA2, HNRNPR, STK39, EIF2B5, PRMT2IP, ERCC1, TPRA1, PIK3R5, ERAP1, RYK, GLI1, FNDC3A, MPV17, ANK3, CCL28, PSMF1, ZBED8L, HAUS1, ZACN, VAMP3, RPL28, NCOA3, INTS4, DUSP14, MGST2, NUP85, SAG, GYPC, CD34, SNIP1, RILP, PHF11, CLASP2, TNFRSF1A, HEXIM1, ZZZ3, HSPB6, ALOXE3, TRAFD1, RAB11FIP1, NAALAD2, DHODH, VAT1, FBXO46, CUL5, OTX1, PTGES3, TREML2, ZAP70, ZNF689, NLRC4, ACOT11, MARK2, ANK1, HMGB2, ST3GAL4, BBS4, LRP10, ZNF681, PABPC4, FOXP1, AMPD2, NELFE, VPS50, ANKRD9, UTP11, HEBP2, TP53AIP1, SNRPG, MCM3, ZFP36L1, LGALS1, EIF4B, PLK1, MFN2, CLEC11A, EMC9, TIRAP, SERPINA1, TIMM22, BRD4, ZNF181, UNC80, FAM110C, RAB34, STK10, C1orf50, ELMO2, EHD1, WDFY4, NRXN1, TBK1, PLD1, CDH9, PAMR1, KIF1B, ZC3HC1, PLCH1, TRIM3, PWP1, CENPH, CLEC2D, TBC1D23, IFT172, CDKN1B, ANXA6, ZMYND11, WBP2NL, NCOA4, STIL, GPD2, UBE2L3, CASP6, IFT43, FOXK1, LTBP1, TLNRD1, RFC2, DSCAML1, HERPUD1, SCARA3, AKT2, BCAS3, YTHDC1, TRIM27, ARAP1, PCBD1, AVIL, VPS16, P2RX1, TNRC6A, ABCF2, C21orf91, HSD17B11, IDE, UNG, CLDN18, PAFAH2, NAA30, PLIN2, GPX3, HMCES, AP1M1, ACSL1, CIPC, TMEM219, MFAP4, KIAA1549L, TTC23, UBR4, PNPLA2, RNF6, SLC11A1, NAPB, ST6GAL1, FIP1L1, MAP1S, SLFN13, BCL2L1, ZBTB9, ANKRD34A, FAAP100, ITGAE, CDHR2, EPB41L2, FBXW9, SIDT1, CAT, MARCHF11, SMIM12, ZNF57, EXPH5, AMPD3, TRA2B, FAIM2, PRKD2, AZU1, BRI3BP, PRDM1, NUP54, IRF5, ATR, DUSP26, DOK3, ZCWPW2, CYB5R1, HIPK3, SH2D3C, CMTM7, SALL2, HDAC9, MAN2A2, DNAJC6, TMX1, ZFAND6, S100P, SYT1, KIF12, EEA1, MOV10L1, ZNF471, ADRM1, CLIC1, RCC2, CD82, METTL26, FNDC3B, ZFP64, RPUSD2, EXOC6, RAB13, TRPC6, PPM1M, RSPRY1, EPM2AIP1, WNT16, YWHAG, CDCA2, F2RL1, PLEKHA3, CPSF6, ICAM3

Column: 41398_2023_Article_2407.nxml--Gene
Caption: ASD subjects with FDR < 0.05 and Beta-values difference > |0.03 | (Supplementary Fig. **1**)  Probe-gene pair association using ELMERC19orf48TSEN15CLEC11AGNAQKIF27HNRNPKMOB1A
Genes (6): MOB1A, HNRNPK, KIF27, TSEN15, GNAQ, CLEC11A
